Paper: PMC10765868
Source: Rummagene, which extracts columns of genes from supplementary tables. Genes are given as human symbols even where the study used another organism, and not in the table's order.

Column: 12935_2023_3199_MOESM6_ESM.xlsx-The_top_20_genes-Symbol
Caption: selected based on the criteria of P < 0.05 and |log2FC|> 2 (Additional file **6**)  Additional file 6: Table S2. The top 20 genes
Genes (19): NRBP1, TMEM132E, SLC3A2, KRT18, OSBPL9, DDIT4, MBTPS2, ADIPOR1, ATF4, CERK, APLP2, XPOT, SLC7A5, TNKS2, SLC7A11, MPZL1, FSTL4, GARS1, PSAT1
